Paper: PMC6392920
Source: Rummagene, which extracts columns of genes from supplementary tables. Genes are given as human symbols even where the study used another organism, and not in the table's order.

Column: medi-97-e10826-s002.xls-DEGs-Gene_Symbol
Caption: Supplemental Digital Content
Genes (1595): AADAC, AASDH, ABCA12, ABCA2, ABCA3, ABCB6, ABCC5, ABCC8, ABHD14A, ABHD5, ABHD6, ABI2, ABI3BP, ABLIM1, ABR, ABTB2, ACAD8, ACAD9, ACADL, ACADSB, ACAN, ACE, ACKR3, ACKR5, ACOT13, ACOT9, ACP6, ACSL6, ACTR8, ACYP1, ADAM19, ADAM7, ADAM8, ADAMTS2, ADAMTS7, ADAMTSL2, ADAR, ADGRG2, ADGRL4, ADIRF, ADRA2B, ADRM1, AGO1, AGO3, AGPAT2, AIG1, AJUBA, AKAP1, AKAP11, AKAP12, AKAP9, AKR1C1, AKR1C3, AKT3, ALB, ALCAM, ALDH1A3, ALDH5A1, ALKBH5, ALPK3, AMACR, AMPH, AMY2A, ANAPC7, ANGPTL4, ANKMY2, ANKRD13A, ANKRD46, ANKS1B, ANPEP, ANXA11, ANXA2, AOC2, AOX1, AP1S1, AP3B1, AP5M1, AP5S1, APBB3, APC, APLP1, APMAP, APOC3, APOH, APOLD1, APP, APTX, AQP8, ARAP1, ARFIP1, ARHGAP33, ARHGAP35, ARHGAP4, ARHGEF11, ARHGEF17, ARHGEF3, ARHGEF37, ARHGEF6, ARID5B, ARL14, ARL15, ARL3, ARMCX3, ARPC1A, ARPP19, ARSL, ARV1, ASAP1, ASAP3, ASB1, ASB3, ASB4, ASPH, ASXL2, ATF3, ATL1, ATP10B, ATP10D, ATP13A1, ATP1B2, ATP2B1, ATP2C1, ATP4B, ATP6AP1, ATP6V1C1, ATP6V1D, ATP6V1H, ATP8A1, ATP8B2, ATRNL1, B3GALNT1, B3GALT2, B3GALT4, B4GALNT2, B4GALT1, B4GALT5, B9D1, BABAM1, BACE1, BACE2, BAG2, BAIAP2L1, BAIAP3, BANK1, BAZ1A, BAZ2B, BBS1, BBS10, BBS7, BBX, BCAT1, BCL2L1, BCL2L15, BEGAIN, BEX1, BEX4, BHLHE41, BLNK, BLTP2, BMP5, BORCS8-MEF2B, BPGM, BPNT1, BRD3, BRD7, BRD8, BRI3BP, BTBD8, BTBD9, BTG2, C11orf71, C12orf76, C14orf119, C14orf132, C1QL1, C2CD5, C3orf52, C5orf24, C6, CA12, CA4, CA6, CAB39L, CACNA1D, CACNA2D1, CADM1, CADPS, CALB1, CALCRL, CALD1, CALHM6, CALM1, CALM2, CAMK1, CAMK2N1, CAPN13, CAPNS1, CASD1, CASP1, CASP4, CASP5, CASP7, CASR, CBFA2T2, CBR4, CBS, CBX1, CBX5, CCDC146, CCDC181, CCDC191, CCDC198, CCDC24, CCDC3, CCDC34, CCDC68, CCDC69, CCL13, CCL18, CCL2, CCL20, CCL26, CCND3, CCNO, CCPG1, CCT7, CD163, CD44, CD99L2, CDC42, CDH11, CDH22, CDIP1, CDK19, CDK20, CDK5, CDKL3, CDKN2D, CDX2, CEBPA, CEBPD, CELA1, CELA3B, CELF3, CELF4, CELSR2, CELSR3, CENPQ, CEP104, CEP15, CEP162, CEP170, CEP41, CEP78, CERS6, CETN3, CFC1, CFTR, CHAD, CHD6, CHI3L2, CHN1, CHN2, CHRNA3, CHRNA5, CHST1, CHST8, CIC, CIPC, CITED2, CKB, CKS2, CLCA1, CLCA2, CLCN4, CLDN1, CLDN10, CLDN11, CLDN4, CLDND1, CLEC3B, CLEC4E, CLGN, CLIC2, CLIP1, CLIP3, CLIP4, CLMN, CLN6, CLNS1A, CLPS, CNIH3, CNIH4, CNN1, CNOT3, CNPY2, CNRIP1, CNTN1, CNTN3, COCH, COL11A1, COL12A1, COL1A2, COL3A1, COL4A1, COL5A2, COL8A1, COMMD10, COPG2, COTL1, COX11, COX17, COXFA4L2, CPA1, CPA2, CPB1, CPE, CPEB1, CPLX2, CPSF6, CPVL, CR1, CREB3L2, CREBL2, CRELD1, CRMP1, CRNKL1, CRYAB, CRYBA2, CRYBA4, CRYM, CSN3, CTAG1B, CTDSPL, CTH, CTNNA2, CTRB1, CTRC, CTRL, CTSE, CTSK, CTSS, CTSW, CTSZ, CUL7, CUZD1, CXCL11, CXCL2, CXCL3, CXCL6, CXCL8, CXCR4, CYFIP2, CYP4A11, CYTH4, CZIB, DAAM1, DACH1, DAPK2, DCAF7, DCTN3, DDX17, DDX25, DDX3Y, DDX5, DEF6, DEFB1, DELE1, DENND1A, DENND2A, DENND2D, DENND5B, DERL3, DET1, DGCR2, DGKG, DHPS, DHRS2, DHX30, DICER1, DIO3, DIP2C, DIRAS2, DIXDC1, DKK3, DKK4, DLG1, DLX2, DMAC1, DMRT3, DMTF1, DMXL2, DNAH5, DNAJB12, DNAJB14, DNAJC12, DNASE1, DNASE1L1, DNER, DNHD1, DOCK4, DOCK5, DOCK7, DPEP1, DPP6, DPY19L4, DPYSL3, DPYSL4, DRC8, DSCAM, DSE, DST, DTYMK, DUSP4, DUSP7, DUT, DXO, DYNC1I1, DYNC1LI2, DYNC2I1, DYNLL1, DZIP3, E2F1, EARS2, ECEL1, ECHDC2, EDN3, EDNRA, EEF1A2, EFEMP2, EFHD1, EFNB3, EFR3A, EFS, EGF, EHF, EID1, EIPR1, ELAVL4, ELF3, ELMO1, ELOVL5, ELP1, ELSPBP1, EMB, EMC1, EMC9, EMCN, EMILIN3, EML2, EML4, ENAH, ENG, ENO2, ENPEP, ENPP2, ENTPD3, ENTREP1, EOMES, EPB41L1, EPB41L4B, EPHB1, EPHB3, EPHX1, EPHX2, EPM2AIP1, EPO, EPPK1, EPS15L1, ERBB3, ERC1, EREG, ERMP1, ERO1B, ESD, ESM1, ESYT1, ETV1, EVA1A, EXD2, EXOC2, EXOSC3, F10, F11, F11R, F13A1, F2, F2R, F2RL1, F9, FAM107B, FAM13B, FAM13C, FAM168A, FAM169A, FAM171A1, FAM184A, FAM20A, FAM216A, FAM217B, FAM219B, FANCL, FASTKD1, FBH1, FBXO22, FBXO3, FBXO32, FCER1G, FEM1B, FEZ1, FGB, FGD6, FGF11, FGF12, FGF14, FGFR3, FGR, FHL1, FHOD3, FKBP2, FKBP3, FKBP5, FKBP7, FKBPL, FLNB, FLT1, FMN2, FMNL1, FMNL3, FNIP1, FOCAD, FOSL2, FOXA3, FOXB1, FOXE3, FOXO4, FPGT, FRMD6, FRMPD1, FRRS1L, FRZB, FTO, FUCA1, FUT4, FXYD3, FZD4, GABARAPL2, GABRB1, GAD2, GADD45B, GADD45G, GALR3, GAP43, GAREM1, GAS2, GASK1B, GATA4, GATA6, GATM, GC, GCAT, GCC2, GCG, GCGR, GCK, GCNT3, GDAP1, GDF15, GDI1, GFI1, GFOD1, GHITM, GHRL, GIMAP4, GIMAP6, GIPC2, GJB2, GKAP1, GLMN, GLP1R, GLRA2, GLRX, GMFG, GMNN, GMPPA, GNA11, GNAI1, GNAI2, GNAL, GNAS, GNAZ, GNB2, GNB3, GNB5, GNG4, GNPDA1, GNPTG, GOPC, GP2, GPALPP1, GPATCH1, GPC4, GPI, GPR158, GPR180, GPRASP1, GPRC5A, GPX3, GPX4, GRB14, GRIA2, GRIA4, GRID2, GRIK2, GRIN2C, GRINA, GRM1, GRM5, GRSF1, GSS, GSTA2, GTF2H2, GTF2IRD2, GUCA1C, GUCY1A1, GUCY1B1, GZF1, GZMM, H2AX, H2BC21, HACD1, HACD3, HAND1, HAS2, HBA1, HBG1, HCFC1R1, HCLS1, HDAC4, HDAC5, HDAC6, HDAC9, HDC, HDGFL3, HECTD2, HECW1, HERC3, HGD, HHEX, HID1, HIGD1B, HLTF, HMGA1, HMGCLL1, HMGCS2, HNF4G, HOMER2, HOMEZ, HOPX, HOXB2, HOXC11, HPF1, HPGD, HPN, HPX, HRAS, HSD17B7, HSDL2, HSF4, HSPA1L, HSPA4L, HSPB6, HSPH1, HTATSF1, ICAM1, IDS, IER3, IFFO1, IFI27L2, IFI6, IFIT1, IFT27, IFT38, IFT70A, IFT80, IFT88, IGFBP5, IGFBP7, IGSF1, IL11, IL15RA, IL17D, IL1B, IL20RA, IL22RA1, IL23A, IL25, IL6, IL7, IMPA2, INAVA, INPP5F, INPPL1, INSL4, INSM1, INTS7, INTU, IP6K2, IPO11, IRAG2, IRAK2, IRF2BP1, IRF2BPL, IRS1, ISCU, ISL1, ITFG1, ITGA10, ITGA7, ITGA8, ITIH4, ITLN1, ITPKA, ITPRID2, IVD, JADE2, JAKMIP2, JAM2, JAML, JAZF1, KANK3, KANSL1, KAT2B, KAT6B, KCNA5, KCNH7, KCNJ2, KCNK1, KCNK5, KCNMA1, KCNMB2, KCNMB4, KCNN2, KCNQ2, KCNS2, KCTD12, KDM5A, KDM8, KDR, KHDRBS3, KIAA0232, KIAA0319, KIAA0408, KIAA0586, KIF21A, KIF3A, KIFAP3, KIFBP, KLF3, KLF6, KLHDC8A, KLHL26, KLHL29, KLHL3, KLHL35, KLHL42, KLK3, KLK4, KLK8, KLKB1, KMT2A, KMT2C, KRIT1, KRT18, KRT19, KRT2, KRT75, KRT8, KRT80, LAMC2, LAMP5, LAMTOR3, LARP4, LCAT, LCN2, LDHB, LDLR, LEFTY2, LEPROTL1, LGALS1, LGALS2, LGALS4, LGI2, LGR4, LIF, LIG4, LIMCH1, LIMS2, LIPA, LMBR1, LMO1, LONP1, LRBA, LRCH2, LRCH3, LRP12, LRRC15, LRRC32, LRRC49, LRRC59, LRRN2, LSAMP, LSM11, LYN, LYRM7, LZIC, LZTS1, M6PR, MACIR, MAEL, MAFB, MAGED4B, MAGEH1, MAP10, MAP1B, MAP3K1, MAP3K20, MAP9, MAPK10, MAPRE1, MAPRE3, MAPT, MASP2, MAST4, MATR3, MB21D2, MBOAT2, MC1R, MCC, MCCC2, MCFD2, MCOLN1, MCTP1, MCTP2, MCUB, MDH1, MDK, ME1, MECOM, MECP2, MED18, MED27, MED31, MEGF9, MEIS2, MEP1B, METTL3, METTL4, MGA, MGAT4C, MGST1, MINDY2, MKNK1, MLEC, MLH1, MLH3, MLN, MLXIPL, MMP1, MMP23B, MMP25, MMP26, MMP27, MMP7, MMRN2, MNMIP1, MNX1, MOB1B, MOB3B, MOCS2, MON1B, MPDZ, MPEG1, MPHOSPH6, MPST, MRAS, MRC1, MRPL42, MRPL43, MRPS14, MRPS22, MS4A4A, MS4A6A, MS4A7, MSANTD2, MSH2, MSRB2, MT1H, MT2A, MTERF2, MUC13, MYEF2, MYH10, MYL6, MYL6B, MYL7, MYL9, MYLK, MYO19, MYO3A, MYO9A, MYT1L, MZF1, N4BP2L2, NAAA, NAGK, NALCN, NAPB, NBEA, NCBP2, NCF4, NDN, NDRG3, NDRG4, NDUFA7, NDUFA9, NDUFAF3, NDUFB5, NDUFB6, NECAP1, NECTIN4, NEFL, NEFM, NEK9, NET1, NEURL3, NEUROD1, NFS1, NHLH2, NIPAL1, NIPAL2, NIPBL, NIPSNAP3B, NISCH, NKAPL, NKIRAS1, NKX2-2, NLE1, NLGN1, NLGN2, NME3, NME7, NMNAT2, NOB1, NOL3, NOL4, NOX5, NPAS3, NPBWR1, NPDC1, NPFF, NPTX2, NQO1, NR0B1, NR4A1, NR5A2, NREP, NRGN, NRXN1, NSG1, NT5C, NTAQ1, NTM, NTNG1, NUDCD3, NUP133, NUP205, NUP62, NUPR1, NXPH3, OAS1, ODAM, OGDHL, OLFM1, OLFML2A, OPN1SW, OR7D2, ORC2, OSGEP, OSGEPL1, OSTM1, OTULINL, OXCT1, P2RX1, P2RY14, PABPC4, PABPC5, PAFAH1B3, PAIP2B, PAK3, PALD1, PAM, PANK4, PAPPA2, PARG, PARM1, PARP2, PARVB, PAX6, PAX9, PBLD, PBX1, PCDH12, PCED1A, PCK1, PCLO, PCNA, PCNT, PCP4, PCSK1, PCSK1N, PCSK2, PCSK7, PCYOX1, PDE2A, PDE3A, PDE4A, PDE4DIP, PDE6B, PDE8B, PDGFC, PDHB, PDIA2, PDIA5, PDK3, PDS5B, PDX1, PDXK, PDZD11, PDZD2, PDZK1IP1, PEA15, PEG10, PELI2, PELO, PEPD, PEX3, PFAS, PFKFB2, PFKM, PFN1, PGAM1, PGGHG, PGLS, PHACTR2, PHGDH, PHKA1, PHLDA2, PI3, PIAS1, PIF1, PIGP, PIH1D1, PIK3R1, PIK3R3, PIPOX, PIR, PIWIL2, PKM, PLA2G1B, PLAAT1, PLAGL1, PLCB1, PLCB2, PLCE1, PLCL2, PLCXD2, PLEK2, PLEKHH3, PLEKHO2, PLIN2, PLK2, PLK4, PLLP, PLPP1, PLPPR1, PLTP, PLVAP, PLXNC1, PMAIP1, PMS1, PNKD, PNLIP, PNLIPRP1, PNLIPRP2, PNMA8A, PNPLA2, PNRC1, PODNL1, POGLUT1, POGZ, POLR3K, POMT1, PON1, PON2, POP5, POPDC3, POSTN, POT1, POU4F3, PPIL1, PPM1E, PPM1H, PPP1R26, PPP1R9B, PPP2R2C, PPP4R3A, PPP4R3B, PPY, PRDX3, PREPL, PREX1, PRKACB, PRKAR1A, PRKDC, PRMT2, PROM1, PRPH, PRPS1, PRPS2, PRR29, PRR4, PRRC2B, PRSS1, PRSS2, PRSS22, PRSS3, PRSS8, PRUNE1, PTBP3, PTP4A1, PTPN3, PTPN4, PTPRB, PTPRG, PTPRM, PTTG1, PURA, PXDN, PXK, QDPR, QPCT, QPRT, RAB11FIP5, RAB26, RAB27B, RAB29, RAB31, RAB38, RAB3B, RAB3IP, RAB6B, RAB9B, RAD1, RAD17, RAD21, RAD51C, RADX, RALYL, RAMP1, RAPGEF4, RARB, RARRES2, RASAL1, RASGRF1, RB1, RBL1, RBP1, RBPJL, RCAN2, RCE1, REC8, RECK, REG1B, REG3A, RELCH, RELN, REM1, REPIN1, RET, REV3L, RFC3, RFLNB, RFX3, RFX5, RGCC, RGL2, RGR, RGS11, RGS2, RGS5, RGS6, RGS7, RGS9, RHOU, RHPN2, RIGI, RIMBP2, RIMBP3, RIPK1, RIPK2, RMND5A, RNASE4, RND1, RNF111, RNF144A, RNF150, RNF152, RNF186, RNF34, RNF39, RNF8, RNLS, ROBO2, ROM1, RPA3, RPH3AL, RPL10, RPL10A, RPRD1A, RPS2, RRAGD, RRAS2, RRBP1, RRP1B, RSRP1, RTN1, RTN4, RUNDC3A, RUNX1T1, RUNX3, S100A10, S100A14, S100PBP, SCAMP1, SCAPER, SCD5, SCFD2, SCG2, SCG3, SCG5, SCGB1A1, SCGN, SCRN3, SCTR, SDC2, SDC4, SDK1, SEC14L1, SECISBP2, SEL1L, SELP, SENP5, SERPINA1, SERPINA3, SERPINA5, SERPINB1, SERPINB2, SERPINC1, SERPING1, SERPINI2, SESN1, SESN2, SETD2, SGCB, SGK1, SH2B2, SH2D3C, SH3BP4, SH3GL2, SHROOM2, SIPA1L2, SIRPG, SKAP2, SKIC2, SLA, SLC13A3, SLC16A3, SLC17A6, SLC18A3, SLC19A2, SLC1A5, SLC22A17, SLC22A23, SLC24A1, SLC25A12, SLC25A15, SLC25A27, SLC25A40, SLC2A13, SLC2A4RG, SLC30A2, SLC35A1, SLC35E2B, SLC38A4, SLC39A6, SLC3A1, SLC43A1, SLC5A3, SLC6A14, SLC6A17, SLC7A8, SLC8A1, SLCO2A1, SLCO3A1, SLIT1, SMAD3, SMAGP, SMARCA1, SMARCA2, SMARCAD1, SMARCAL1, SMO, SMPDL3B, SNAP25, SNAP91, SNAPC3, SNAPIN, SNCA, SNRNP35, SNRPD2, SNRPN, SNTB1, SOD2, SORBS2, SORL1, SOX12, SOX15, SOX18, SP100, SPARC, SPARCL1, SPATS2, SPC25, SPHK1, SPI1, SPIN1, SPIN4, SPIRE1, SPN, SPOCK1, SPOCK2, SPON1, SPP1, SPRR1A, SPSB3, SPTBN1, SRGAP2, SRGAP3, SRSF3, SSBP2, SSC5D, ST18, ST3GAL2, ST6GALNAC1, ST6GALNAC5, ST8SIA1, ST8SIA3, STAMBPL1, STAT4, STAU2, STEAP2, STK17B, STMN1, STYXL1, SUDS3, SUGP1, SUPT7L, SURF4, SV2A, SVOP, SWT1, SYNDIG1, SYNGR4, SYNJ2, SYNJ2BP, SYT1, SYT13, SYT17, SYT4, SYT5, SYT7, SYTL2, TACSTD2, TAGLN3, TBC1D1, TBC1D13, TBC1D19, TBC1D24, TBCC, TBL1XR1, TBX19, TBXA2R, TCEA3, TCEAL1, TCF4, TCF7, TCF7L1, TDRD7, TEAD4, TECPR1, TECR, TEDC2, TEKT2, TENM4, TENT5A, TERF1, TES, TFF3, TFPI2, TGFA, TGFBR3, TGIF1, THEMIS2, THNSL1, THY1, THYN1, TIMM21, TIMM22, TIMP1, TIMP2, TIPARP, TIPRL, TK2, TKT, TLE2, TM4SF1, TM9SF4, TMEM106B, TMEM150C, TMEM181, TMEM248, TMEM250, TMEM255A, TMEM263, TMEM53, TMEM67, TMEM74B, TMEM98, TMOD1, TMPRSS15, TMPRSS2, TMPRSS3, TMPRSS4, TMT1A, TMTC1, TMX4, TNFAIP2, TNFRSF10B, TNFRSF12A, TNFRSF21, TNFSF10, TNS2, TOGARAM1, TOM1L2, TOP1, TOX, TP53BP1, TP53TG3, TPD52, TPST1, TRAPPC6B, TRDMT1, TRH, TRHDE, TRHR, TRIM17, TRIM31, TRIM33, TRIM37, TRIM52, TRIM9, TRIP10, TRMT10B, TRMT11, TRMT9B, TRPS1, TRPV4, TSC2, TSC22D1, TSC22D3, TSHZ1, TSHZ3, TSLIG3A, TSPAN13, TSPAN2, TSPAN31, TSPAN8, TSPYL4, TSTD2, TTC12, TTC39B, TTC4, TTC8, TTI2, TUBE1, TUT1, TXNDC15, TXNDC5, UBE3D, UBR4, UCHL1, UGT2A3, UNC13B, UNC13D, UPK1B, USP11, USP18, USP29, VAMP4, VAPB, VAT1L, VCAM1, VCF1, VCF2, VIL1, VIP, VIPR1, VIPR2, VLDLR, VPS13C, VPS35L, VPS41, VPS45, VTCN1, VWA7, VWA8, WASF3, WASHC3, WDFY3, WDR45, WDR54, WDR7, WFDC1, WNT4, WSCD1, XPNPEP1, YBX3, YEATS2, YES1, YIPF6, YWHAG, ZBTB16, ZBTB20, ZBTB32, ZBTB38, ZBTB40, ZC2HC1A, ZC2HC1C, ZC3H12A, ZC3H4, ZC3HC1, ZDHHC14, ZDHHC2, ZDHHC9, ZFP2, ZFP30, ZFP37, ZMAT3, ZMYND8, ZNF10, ZNF14, ZNF160, ZNF184, ZNF189, ZNF248, ZNF250, ZNF304, ZNF322, ZNF331, ZNF34, ZNF398, ZNF446, ZNF490, ZNF544, ZNF559, ZNF576, ZNF608, ZNF616, ZNF667, ZNF671, ZNF837, ZNF841, ZRANB2, ZSCAN18

Column: medi-97-e10826-s001.xls-Sheet1-Gene_symbol
Caption: Supplemental Digital Content
Genes (7): CASR, F2R, GCG, GCGR, GRM1, GRM5, PLCB1
